Paper: PMC12108989
Source: Rummagene, which extracts columns of genes from supplementary tables. Genes are given as human symbols even where the study used another organism, and not in the table's order.

Column: biology-14-00454.nxml-Table_1-Gene
Genes (5): SLC25A14, SLC25A27, UCP1, UCP2, UCP3
